Paper: PMC11950762 (part 2 of 2)
Source: Rummagene, which extracts columns of genes from supplementary tables. Genes are given as human symbols even where the study used another organism, and not in the table's order.

Column: BLOODA_ADV-2024-014354-mmc2.pdf-5-TEX29
Genes (46): ACE, ADRA1D, AIM2, AMOTL2, APOL1, APOL3, APP, ASPHD2, BATF3, BCL2L14, C5AR1, CD274, CIITA, COL1A2, CXCL10, CXCL9, EPSTI1, F5, FOS, GBP5, GNLY, HSPA6, ICAM1, IFI35, IFI44, IFIT1, IL13, IL18BP, IL6, MX1, NKG7, OSM, PDE4D, RGS16, SAMD9L, SBK3, SERPINE1, SLAMF7, SLFN5, SPSB1, STON1, STRIP2, TEAD3, TNFSF13B, TXNDC2, VEPH1

Column: BLOODA_ADV-2024-014354-mmc2.pdf-6-NNMT
Genes (46): ALAS1, APOL2, ARAP2, CCNA1, CD180, CD300A, CEBPA, CEBPB, CSAG1, CSF1, EGR1, ETV7, GBP4, GIMAP8, HBEGF, HTRA3, IFIT2, IFITM1, IL15, IRF1, IRF4, MCC, MFAP3L, MT2A, NLRP7, NOTCH2, OAS1, OAS3, P2RY6, PDE4B, PPARD, PRF1, RASAL1, RGS1, RNASET2, RSAD2, SCN3A, SEC16B, SIGLEC1, SLAMF8, SOCS1, TIMP3, TJP1, TLR1, TLR8, TMEM158

Column: BLOODA_ADV-2024-014354-mmc2.pdf-7-IRF7
Genes (46): ADAMTS4, AGT, BCL3, CCL2, COXFA4L3, DDIT4, DGKG, DUSP6, FCGR2A, FCGR2B, FPR1, GSDMC, HAVCR2, HIC1, HPGD, HPSE, IFI30, IFIT5, ITGAX, ITGB3, JUNB, KALRN, LRRC18, MAP1B, MDGA1, METRNL, MUCL1, NEU4, NRCAM, NRIP3, OASL, PARP8, PCSK5, PLEKHA4, SEMA6B, SH2D2A, SLC38A8, SLC41A2, SPATS2L, STAT1, TFPI2, TIMP1, TNFAIP6, VCAN, VEGFC, WNT11

Column: BLOODA_ADV-2024-014354-mmc2.pdf-8-CD74
Genes (46): ACSL1, ACVRL1, ATP10A, BCAR1, CARD6, CD300LF, CHPF, CXCL11, CXCR5, CYP1B1, DDX60, DUOX2, DUOXA2, EBF4, ETNPPL, EXT1, FBXO32, GPRC5C, HGF, HOXB5, HRH1, IL10, IL1R1, LIF, LRRC4B, MYOF, NDRG1, NR4A1, PARP10, PLAUR, PPP1R3B, PROX1, PSAT1, PTGIS, RASD1, RNF19B, SH2B2, SIGLEC9, SLC27A2, SPHK1, SPRED3, SPRY4, SYNPO, TUBB6, TYMP, VGF

Column: BLOODA_ADV-2024-014354-mmc2.pdf-9-SAMHD1
Genes (46): ANK2, ANKRD35, ANXA2R, AQP3, ASPHD1, ATF3, BCL6, BDNF, C3AR1, CA2, CD300C, CDKN1A, CLC, COL15A1, CTSL, CYP4F11, DAPK2, DUSP5, ECEL1, EGLN1, EHF, ENPP2, FASLG, GCNT4, GOLM1, GRAMD1B, HERC6, IL18RAP, IL4I1, MEP1B, MMP19, NABP1, OTOF, PARP9, PTGS2, SARM1, SETD7, SNX20, SPIRE1, TAGAP, TBX2, THBD, TLR4, TMEM26, TRAF1, TRIM14

Column: BLOODA_ADV-2024-014354-mmc2.pdf-10-S100A9
Genes (46): ASGR2, BCAR3, BIRC3, BMP2, CACNA1I, CARD16, CCL1, CEACAM1, CHI3L1, CSRNP1, DCUN1D3, DNAJB5, EGR3, EHD3, EPAS1, FAM124A, FATE1, GBP3, GJA1, GRAP2, HCK, HTR7, ID2, IRF8, ISL2, KANK4, KCNK10, LAMP3, LIPC, LRRC32, NES, NOX5, OCSTAMP, OSBPL6, PARP12, PHLDA1, PMP22, PTPN3, S1PR1, SBNO2, SEMA7A, SP110, SP6, TMEM108, TNFRSF10A, WNT8B

Column: BLOODA_ADV-2024-014354-mmc2.pdf-11-ADM2
Genes (46): ABCB1, ADCYAP1, C11orf96, C19orf38, CALB1, CCDC71L, CD38, CD48, CH25H, CRISPLD1, CSF2RB, CTSB, DAPP1, FOSB, FOXA1, FOXB1, GIMAP5, HLA-E, HMOX1, HP, IFIH1, IL1RAP, MAOA, MAP3K7CL, NACC2, NCS1, OSGIN1, OXER1, PKIB, PMAIP1, PPP1R16B, RUNX3, SDC4, SIDT2, SIX1, SLC2A14, SLC2A3, STAR, STX11, STX1A, TDO2, THEMIS2, TNFRSF1B, VEGFA, XAF1, ZFYVE28

Column: BLOODA_ADV-2024-014354-mmc2.pdf-12-LGALS3BP
Genes (46): ABTB2, ALPL, CEBPD, CFLAR, CKAP4, CXCR1, CYLD, DDX60L, DNER, DTX3L, EGR4, ENPP6, FBXO39, FBXO6, FOSL2, FST, FURIN, GCNT2, GLUL, IFI44L, IGFBP4, IL12RB1, IL7R, ITPRIPL2, KCNJ2, L2HGDH, LAP3, MPZL3, NFIL3, PDE4DIP, PFKFB3, PVR, RCN3, RNF213, RUNX2, SAMD9, SAMSN1, SCIMP, SLC15A3, SSTR1, SUSD4, TCN2, TLR3, TMSB10, WDFY4, ZBP1

Column: BLOODA_ADV-2024-014354-mmc2.pdf-13-USP18
Genes (46): ACSL4, ADAMTS14, ATP10D, B4GALNT1, BCL2A1, BMP6, CD300LB, CD40, COL6A3, CREM, CXCL16, DIP2C, DOCK10, DUSP1, EGFL6, EIF2AK2, FLRT3, G0S2, GALM, GDF15, GFOD1, HTATIP2, IFI27L2, IL13RA2, IL17RA, IRF9, LILRB3, LRG1, MMP7, MXD1, NAMPT, PDLIM4, PLIN2, PYGL, SAMD15, SGSH, SLC17A2, SLC26A4, STARD13, STAT4, STC2, STON2, TBX21, TRIM21, TRIM38, WNT5B

Column: BLOODA_ADV-2024-014354-mmc2.pdf-14-C4orf36
Genes (46): ABCA1, ACVR1B, ADM, AHI1, AQP9, ASTN1, C5AR2, CCDC3, CCL5, CCR6, CD55, CDO1, CEACAM19, CHAC1, FGF23, GAB3, GK, IL11, IL4R, INHBE, KLF4, LYPD5, MLKL, NCEH1, NR4A3, NRP1, NTNG2, PARP14, PAX5, PDGFRB, PIM2, PRDM16, RELL1, SAMD4A, SERPIND1, SERTAD1, SETBP1, SLC2A5, SP140, SPI1, TGFBR2, TGIF1, TLR5, TMTC1, TRPV2, ZBTB32

Column: BLOODA_ADV-2024-014354-mmc2.pdf-15-GALNT3
Genes (45): AGRN, ARID5A, ASAH2B, ASNS, C6orf132, CDCP1, CEP170B, CLEC4D, CRLF2, CTSS, CXCL2, FOXC1, GBP6, GLA, IL1R2, INMT, LIMK2, MAFF, MAPK13, MARCKS, MMP9, NCF2, NMI, NPC1, NR4A2, PARD3, PDGFRA, PICALM, PLXNA4, PRDM1, PSMB9, RAI14, RASGEF1C, RASGRP3, RNF149, RPS6KA5, S100P, SLC31A2, SRXN1, STAT2, TM4SF18, TMEM54, TNFRSF10D, TOB1, UNC93B1

Column: BLOODA_ADV-2024-014354-mmc2.pdf-16-EBI3
Genes (46): ALOX5AP, BAK1, BLZF1, CBS, CDK5RAP2, CFI, CPLX1, DHX58, EDARADD, ENDOD1, ERAP2, FGF13, FGF6, FOSL1, FPR2, GPR82, HS3ST3B1, IGSF9B, IL15RA, IL18R1, IL23A, ITGA1, JUN, KLK10, LGALS9, MOB3B, MUC13, NCF1, PELI1, PERP, PHLDA2, PSMB10, PTHLH, PTPRC, PTPRE, RAB11FIP1, RAB30, SACK1A, SERPING1, SIK1, SP100, SSTR2, THPO, TRIB3, TRIM22, ZNFX1

Column: BLOODA_ADV-2024-014354-mmc2.pdf-17-SYT3
Genes (46): AK4, ANXA1, ANXA2, AQP1, ASIC1, BAALC, BAG3, C1orf115, CA13, CD40LG, CDH23, COL4A2, CR1, FRRS1, GABRQ, GJA4, GYG1, HCST, HOXB6, IFFO2, JAZF1, KLRC1, LILRA6, MAP1A, MCL1, MYBPC2, NEURL1, NLRP3, PDCD1LG2, PNPLA1, PNRC1, PZP, RNF122, S100A11, SEMA4B, SHC4, SHISA5, SIPA1L1, SPATA2L, STAB1, TAGLN, TBC1D2, TRIM71, UBE2L6, ZNF697, ZSWIM5

Column: BLOODA_ADV-2024-014354-mmc2.pdf-18-KRT79
Genes (46): ABI3BP, APOBEC3G, ATP8B4, BMX, CAMSAP3, CASP4, CASP7, CASZ1, CCRL2, CD68, CD69, CDC42EP4, CST7, DNAJB9, F11R, FAS, FOXO1, GATA2, HCLS1, IGFBP6, IRGM, KIAA1671, KLRK1, MBNL2, MC1R, MCHR1, MGAT4A, MVP, OAF, OTOGL, PCBD1, PCGF5, PHF11, PLB1, POMP, PPFIBP1, PROCR, PSME2, SIPA1L2, SYT4, SYTL3, TMEM154, TNFRSF9, TTC39A, YBX3, ZFP36

Column: BLOODA_ADV-2024-014354-mmc2.pdf-19-ADAMTS1
Genes (46): ABCA4, ACTR3C, ARID3B, BATF, CMPK2, DHRSX, DUSP16, ELFN1, EMB, ENG, ENO2, FGR, FNDC3B, FTL, GGT7, GJD3, GUCY2D, HIVEP2, HLA-B, IGSF3, ISCA1, KIF21B, KLF2, LACTB, LRP10, LRP1B, LRRC61, LY6E, MS4A3, MT1X, NLRC5, NOXRED1, PCK2, PTGER3, PTPRG, RAB3D, REC8, SLC2A9, SLC7A11, SMTNL1, SPRY1, STK17B, TP53INP2, TVP23C, VWA1, ZNF175

Column: BLOODA_ADV-2024-014354-mmc2.pdf-20-OPTN
Genes (46): AAK1, ADAP1, AGMAT, APOBEC3D, ARL4A, BCAN, CASP9, CHI3L2, CORO2A, CRISPLD2, DESI1, EHD4, ELL2, EPHB6, GLIPR2, GPR132, GPR137B, GPR85, GRIN3A, GSTO1, HK1, KLF6, LGALS12, LYRM1, LYSMD2, NCOA7, NTRK1, PCSK6, RAB27A, RCN1, RGS9, RHBDF2, SEMA4A, SIGLEC7, SLC41A1, SLC51A, ST6GAL1, TDRD9, TLCD2, TNFRSF12A, TNS3, TOP1MT, TRAFD1, TSKU, UBASH3B, VASP

Column: BLOODA_ADV-2024-014354-mmc2.pdf-21-FAM107B
Genes (46): ADAMTS5, ADD3, ARHGAP23, ARHGAP30, ASMTL, ATP6V1B2, CD58, CHST11, CSGALNACT2, CYSTM1, DUSP2, EXOSC4, FILIP1L, GLDC, GPR65, ICOS, ID1, IGFLR1, IL13RA1, IL32, KDM7A, LDHA, LNPEP, LPAR5, MBOAT7, MTHFD2, MYLIP, OAT, OSTF1, PFKFB4, SDF2L1, SDSL, SEC14L2, SEMA4C, SFT2D1, SLC20A1, SLC39A14, SPTA1, TLR6, TMED8, TMEM217, TREML2, TRIM25, UBLCP1, UPP1, ZNF683

Column: BLOODA_ADV-2024-014354-mmc2.pdf-22-ETV4
Genes (46): ABHD5, BOP1, C11orf24, CASP10, CCND3, CHMP5, CHPT1, EDEM2, ENPEP, ENTPD7, ERRFI1, ESAM, FADS3, FAM3C, FCER1A, GSKIP, HSPA5, IGFBP2, IL21R, INPP5A, ITGA2, LRP12, MIDN, MOV10, MRAS, NPL, OGFR, PIK3AP1, PML, PRAF2, RAB43, RBCK1, RNF10, RPS17, RPS6KC1, SEC11C, ST3GAL1, STAMBPL1, SYTL4, TAF13, TMEM229B, TMEM51, TRIB1, TVP23B, VSIG10L, ZNF267

Column: BLOODA_ADV-2024-014354-mmc2.pdf-23-PRR7
Genes (46): ADAMTS3, AFF2, ALDOA, AP5B1, AVPI1, B2M, BIK, CDC37L1, CHSY1, COLQ, COQ10B, DNPEP, EFR3A, ENC1, EVI2B, GNA15, GRPEL1, HELB, HERC5, HES1, HIF1A, HVCN1, JDP2, KCTD17, LGALS1, MPP1, NDUFB9, NPDC1, PARP16, PGD, PLEKHA7, PLXNA1, PSMC1, PTRH1, RAB13, RHOC, SEC24D, SH3KBP1, SLC3A2, SMAD6, SOCS2, SP140L, SPRYD3, SRGN, SURF4, TRIM56

Column: BLOODA_ADV-2024-014354-mmc2.pdf-24-TCFL5
Genes (46): ABHD4, ADAMTS15, ADAMTS19, AMPD2, ATG16L2, BNIP3L, BRIP1, C1S, CABLES2, CD302, CDK3, CTSF, CTSV, DOCK11, DOK6, EXOC3L1, FLCN, GPR141, GPSM2, ING5, KLHL24, L3MBTL1, LRRC37B, LSS, MYCT1, NHSL3, NREP, NRTN, NT5M, PALM, PBX1, PDE7A, PHC1, PLCG1, PPOX, PPP1R13B, PROCA1, RCOR2, S100A4, SLC27A6, SLC9A3, THSD1, TMSB15A, USH1C, ZC3H6, ZNF248

Column: BLOODA_ADV-2024-014354-mmc2.pdf-25-ARHGAP33
Genes (46): ACAP3, AGPAT4, AKAP19, ALS2CL, AOC3, ARHGEF3, ATP8A1, C9orf43, CACNB1, CD109, CLEC2A, COL9A2, CXCR4, CYP1A1, CYYR1, DEGS2, DGKQ, ETS2, FCER2, GGA3, GKAP1, GOLGA8O, INPP5F, IZUMO4, KLF12, LACC1, LGR6, LRRC7, MED12L, MYBL1, NECAB1, PCDH10, PDE3A, PDK2, PEAR1, RAB9B, RASSF7, S1PR4, SYTL1, TBC1D16, TET1, TNFRSF19, TRIM45, TSPAN7, TXNDC16, VMAC

Column: BLOODA_ADV-2024-014354-mmc2.pdf-26-KIAA0513
Genes (46): ANKRD33B, ARHGEF17, ATP7B, CNTLN, CTNNBIP1, CXCR2, DLX1, EFHC2, ELANE, FADS2, GHRL, GOLGA8M, IDNK, KCNK17, KLF1, KRT72, LRRC37A3, LTBP4, MAPKBP1, MICAL1, MYH11, NEO1, PARD3B, PIP5K1B, PLAC8, PLCB1, PLEKHA5, POU2F2, PPP1R3E, PTK7, RGS9BP, RNF144A, SCNN1A, SCNN1D, SLC52A3, SPTB, TMEM163, TMEM25, TMEM92, TNFSF14, TNK2, TP53INP1, TRAF5, TSPAN15, TSPAN32, TTC3

Column: BLOODA_ADV-2024-014354-mmc2.pdf-27-LOXL1
Genes (46): ABTB1, ALAD, AMHR2, C1QTNF3, CAPS, CD3E, CD79B, CLCN4, CNTN2, COL11A1, DLX2, DNM3, DPP10, ERG, EXD3, GAD1, GJA5, HDAC11, LPIN3, MASP2, MTURN, MYLK, NCAM1, NFATC2, PECAM1, PM20D2, POU4F1, PRKG2, PRRT2, PTCH2, PTCHD4, RTN4R, SALL2, SESTD1, SLC2A4, SLC9A9, SPEG, SRGAP3, TMEM184A, TMIGD2, TNFSF4, TUBG2, YPEL1, ZBED3, ZBTB8A, ZFP30

Column: BLOODA_ADV-2024-014354-mmc2.pdf-28-MEX3B
Genes (46): A4GALT, AICDA, ARTN, AUTS2, C21orf58, CDKN1C, CPZ, CTHRC1, DNASE2, ESRP1, FAM171B, FAM229A, FBLN2, GNG7, HBZ, IDUA, ITPKA, KHK, LAMA5, LDLRAD4, LFNG, LSAMP, LTC4S, MAP4K1, MXRA8, NRXN2, PCDH19, RALGPS1, SEMA6C, SHANK3, SLC25A42, SLC5A5, SLITRK4, SOBP, SPOCK2, ST3GAL3, SULT1C4, SVOPL, TFCP2L1, TMEM150C, TPM2, UAP1L1, VASH2, ZDHHC23, ZNF521, ZNF709

Column: BLOODA_ADV-2024-014354-mmc2.pdf-29-LDLRAD3
Genes (46): ACCS, ADCY4, AHRR, APLN, BAHCC1, CACNB2, CBX2, CPNE2, CUEDC1, CYP2D6, DNM1, DPEP1, EPHA4, EPX, FBXO43, FGFBP3, GPC2, GRIK4, GSTM2, GSTM5, GYS2, KCNA6, LGMN, LGR4, LINGO2, LOX, MACROD2, MCF2L, MYO15B, NAP1L3, NFIX, PDE5A, PDZRN4, PELI2, PITPNC1, PLA2G6, PLEKHG1, RD3, RFPL4A, RNF43, SLC22A11, ST8SIA6, TMEM150B, TMEM221, TMEM72, ZNF69

Column: BLOODA_ADV-2024-014354-mmc2.pdf-30-SHD
Genes (46): ACE2, ACSS1, ADRA2A, AFF3, ATP1B1, BMF, C1orf226, CACNA1D, CDIP1, COL6A5, DLX3, DOC2A, GAL3ST4, HOPX, KLRB1, KRT1, LRRN2, MEGF10, MGLL, MYCN, MYLK4, NYNRIN, OTOG, PDZD2, PKIA, PTGDR2, RALYL, RASGRP4, RASIP1, RNF157, RUNX1T1, SLC4A11, SPINK2, SPNS2, SRL, ST6GAL2, STARD9, TMEM170B, TNFRSF25, TRPC1, TUBAL3, UNC5B, UROC1, USH1G, YPEL3, ZFPM2

Column: BLOODA_ADV-2024-014354-mmc2.pdf-31-SMIM17
Genes (46): ACSBG1, ASIC4, B3GAT2, C11orf87, C2orf66, CA1, CCDC7, CD200, CLEC2D, COL6A6, CRYM, DAB1, DACH1, EEPD1, EFNA1, EPHB1, FGD5, FNDC5, GDF3, HEMGN, HPN, IGSF11, JAKMIP2, KLRF2, LTK, MDFI, MID1, MPL, MYO5C, NEURL1B, NHSL2, NOS1AP, RAB11FIP4, RAB37, RBFOX1, SCARA3, SLC1A6, SLC22A23, SLC35D3, STOX2, TSPAN11, TSPAN2, TTLL10, WFDC1, YBX2, ZNF467

Column: BLOODA_ADV-2024-014354-mmc2.pdf-32-SHROOM4
Genes (8): ADAMTS10, ARHGEF26, COL6A1, ELN, GFRA2, MSH5, PRICKLE2, SP7

Column: BLOODA_ADV-2024-014354-mmc2.pdf-34-Gene_symbol
Genes (42): ABCA1, ADAMTS1, ADAMTS4, ADAMTS9, BCL2A1, CCL2, CCL3, CCL5, CD274, CH25H, CXCL10, CXCL2, CXCL3, DHRS9, DUSP6, EMP1, ESM1, F13A1, FBXO32, FCGR1A, GBP1, HSPA6, IFI44L, IL33R, ITK, NKG7, OAS1, OAS2, OAS3, P2RY6, PLAUR, PLN, PTGS2, PTX3, RFX8, RGS1, SLAMF1, SPOCD1, TCN1, TDRD9, TNFAIP6, VCAN

Column: BLOODA_ADV-2024-014354-mmc2.pdf-35-PPBP
Genes (46): AGT, ANK3, APOL6, ASNS, ATF3, CASP1, CDKN1A, CHAC1, CXCL1, DDIT4, DIO2, DMBX1, EGR1, FCER2, FCGR2A, FCRLB, GBP2, GBP5, GPR84, HBEGF, HGF, IFIT5, IL1RAP, IL2RA, IL2RB, ITGB3, LOXL4, NRP1, OASL, OSBPL10, PDE4B, PRG2, RDH10, SCRT2, SDCBP2, SERPINB3, SERPINB4, SLAMF8, SLC12A8, SOCS1, SPRED3, THBS1, TLR5, TM4SF1, VLDLR, XIRP1

Column: BLOODA_ADV-2024-014354-mmc2.pdf-36-CDCP1
Genes (46): ADM2, ANKRD22, ARHGAP29, BATF2, BATF3, BCL6, C11orf96, CA5B, CCDC71L, CCR1, CEBPB, CITED1, CXCL11, CYSLTR2, CYTIP, DAPK2, DDX60, EGR3, GDF15, GJA1, GPRIN3, HLX, HPSE, IFI35, IL11, IL31RA, LTBP1, MMP9, NAMPT, NNMT, PAPPA, PIM1, SIRPB1, SLC22A31, SOCS3, SPP1, THBD, TMEM158, TNIP3, TRIB1, TRIM71, TUBE1, ULBP1, UPK1B, VTN, ZBTB32

Column: BLOODA_ADV-2024-014354-mmc2.pdf-37-SEMA6B
Genes (46): BHLHE40, CD48, CHPF, CHRD, CLDN16, CLMN, CMTM7, CPLX1, CR1, CSN1S1, CTH, DHRS3, EBI3, ENC1, ETNPPL, FAS, FOXA2, GALNT3, IFI6, IFIT3, IL4I1, INHBE, ISG15, LBP, MMP15, MYBPC2, NLRP3, NOX5, NPC1, NPPC, NPTXR, OSCAR, PHLDA1, PLCL1, PTPN1, RBM47, RHOU, SBK3, SMIM3, SPSB1, ST6GALNAC3, STARD13, TMEM154, TRIB3, VEGFA, ZFP36

Column: BLOODA_ADV-2024-014354-mmc2.pdf-38-THEMIS2
Genes (46): C9orf72, CD69, CD72, CLEC2B, CTSL, DDX60L, DHX58, EFR3B, EPSTI1, GFPT2, GK, GLDC, GPR3, HAPLN3, HCK, HOXB9, ICAM1, IFIT2, IL21R, JDP2, JUNB, KIRREL2, LRRC25, MMP1, MT2A, NFAM1, PLEK, PMAIP1, PPM1J, PRDM1, PRSS23, PSAT1, SCN4A, SLC22A15, SLC2A3, SPRY1, STOM, STON1, SYNPO, TBX2, TGM5, TMEM108, TRIM22, TULP3, ULBP2, VDR

Column: BLOODA_ADV-2024-014354-mmc2.pdf-39-FCGR2B
Genes (46): ADAMTS3, ADAMTSL4, ANKRD55, ASGR2, CASP9, CBS, CCL7, CCL8, CDH15, CHRNA6, CNGB1, CSF3R, DDIT3, DENND3, ELFN1, ETV4, FST, GGN, ITGA6, ITGB1BP2, ITGB5, KLF9, KRT15, LRG1, MAFF, NRCAM, OSM, PCK2, PDE2A, PELI1, PLSCR1, PMP22, PROK2, RAB39B, RASSF8, RGCC, SESN2, SLC20A1, SLC67A1, SPRY4, TMEM54, TNFSF10, TUBB3, UBALD2, VSIG4, YES1

Column: BLOODA_ADV-2024-014354-mmc2.pdf-40-SYT6
Genes (46): ACSL1, ADRA1D, C12orf76, C3orf80, CD300C, CHSY1, CIITA, CLDN1, DCUN1D3, DUSP5, DYSF, FAM3C, FBXO6, FPGT, FRMPD1, GMPR, GPCPD1, HEG1, ICOS, IFIT1, LINGO1, LPAR2, MAP3K6, METRN, MORN4, NINJ1, NLRP12, PLEKHN1, PLXNA1, PLXNA4, PPARD, PRF1, PRG4, PTRH1, PYGL, RASSF4, RND1, SAT1, SEMA4B, SLC46A3, SNX10, STRIP2, TIMP2, TNFRSF1B, TTC32, XBP1

Column: BLOODA_ADV-2024-014354-mmc2.pdf-41-NPR3
Genes (46): ADAMTS14, APOL1, ARHGEF17, BATF, BEST1, C3AR1, CBR3, CCL26, CETN3, CFI, CR2, DLGAP3, EMC2, ENTPD6, F11R, FAM107B, GRAMD4, GZMA, HSD17B7, IFI27, IFI30, LMLN, MCC, MTHFD2, MVP, MYO5C, NEFM, PXDC1, RBM11, RTP4, RUMY4, SERPING1, SIGLEC12, SLC7A11, SMTNL1, SPHK1, SPRYD3, STAT1, TGFBR2, THRSP, TIMP1, TRIM67, TSPAN17, TTC39A, UBASH3B, VGF

Column: BLOODA_ADV-2024-014354-mmc2.pdf-42-APLP1
Genes (46): ADAP1, ADCYAP1, ALPK1, ANTXR2, C11orf24, CACNA2D4, CCR7, CD55, CHST11, CYP2S1, EIF1B, EQTN, FAHD2B, GFOD1, GLI2, GYG1, IFITM1, IL10, IL15RA, IL1B, INPP5A, IRF1, KREMEN1, L2HGDH, LAMC1, LIMK2, LYRM1, MAG, MEGF10, NDRG1, OLIG1, PADI1, PDGFA, PHLDA2, PITRM1, PRNP, RBMS1, RFX2, RRAD, RSAD2, SACK1A, SDC1, SOCS2, TEX14, TMEM128, TSPAN33

Column: BLOODA_ADV-2024-014354-mmc2.pdf-43-PTGFRN
Genes (46): ADORA2A, ASPHD2, B4GALT4, BCL3, BMX, CACNA2D3, CACNG4, CCDC9, CEBPD, CKAP4, CLEC10A, CYTH4, DYNLT1, EDEM3, EHF, EML2, EPHB3, ETV5, F12, FCRLA, GBP4, GCA, GFI1B, HES1, HIC1, HLA-DQA1, HLA-DQB1, IFT43, IGSF3, LRP10, MESP1, MT1X, MX2, OPLAH, PCSK4, RTN1, SAMD11, SBNO2, SCOC, SEMA7A, SETBP1, SLC1A4, STX11, TMEM65, TNFSF9, TRAF1

Column: BLOODA_ADV-2024-014354-mmc2.pdf-44-SGMS2
Genes (46): ACTA2, BRSK1, CCL3L1, CD3D, CD93, CRADD, CREB3L1, CSGALNACT2, CSRP3, DDX59, GLUL, GNS, GPX8, GTF2H3, HELZ2, IL4R, IRGM, ISL2, KIAA1217, LAMB3, LIFR, LOXL2, LYRM9, MOCOS, MRGPRX2, MXD3, NOVA2, NOXRED1, PDGFD, PERP, PLD1, PRDM8, PTPRR, RADIL, REEP6, RPS6KA5, RUMY1, SDC2, SEMA4A, SERPINH1, SLC15A3, SLC7A8, STX1A, TGFBR3L, TMEM52, TSEN15

Column: BLOODA_ADV-2024-014354-mmc2.pdf-45-MMP14
Genes (46): AIM2, AJUBA, ALPL, ARHGAP20, CD44, CDC37L1, CLCF1, CLEC4D, CSF1, CSTA, ENOX1, GADD45A, GLCCI1, GOT1, HABP4, HS3ST3B1, HSF4, HSPA5, IGFBP2, IL15, KDSR, LITAF, LONRF1, LONRF2, NABP1, OLIG2, PAPSS2, PARP9, PLGRKT, QSOX1, RAB11FIP2, RAB33A, RASL11A, RCAN2, RNASE4, RNF19B, SDC4, SLC27A2, SNAPC1, SNTA1, TAP2, TEX29, TMEM156, TRIQK, ZDHHC19, ZDHHC24

Column: BLOODA_ADV-2024-014354-mmc2.pdf-46-FAM86B1
Genes (46): ACSM3, ANKRD29, CISH, CNRIP1, COL6A1, CYSTM1, DDN, DIS3L2, DPYSL2, ENTHD1, ETS1, FCER1G, FDXR, FGF2, GATM, GTF2H2, HAMP, HK3, IFI16, INMT, IRF7, KCTD11, KIF19, KLRG2, LEPROT, MAP1B, MNDA, MS4A3, NCEH1, NEK6, OLFML2B, OLFML3, PCED1B, PFN2, RPS6KA2, SMARCA1, SMCO4, SNAPC2, STRA6, SULF1, TBC1D4, TNFAIP3, TPM4, TXK, WASF1, ZNF558

Column: BLOODA_ADV-2024-014354-mmc2.pdf-47-ANXA5
Genes (46): ABCB6, AHNAK, ANGPT2, ANKRD31, ARHGAP42, ARHGAP6, ATP1B1, BAG1, BTBD19, C5, CACNB3, CCNJL, CPED1, EHD2, EPHA3, F8, FKBP1B, GJC2, HBG2, HELLS, HEXIM1, HSPA12B, ITGAM, ITM2A, KCNMA1, KCTD14, LTC4S, MDGA2, NKPD1, ODF2L, PARD3B, PCNT, PHACTR4, PRDM5, PRKAR1B, PVRIG, RASSF9, RGS6, SERPINI2, SIGLECL1, SLAMF9, SLC10A5, STAC, SYNGAP1, TEK, TPSAB1

Column: BLOODA_ADV-2024-014354-mmc2.pdf-48-IL2RG
Genes (46): ABCC2, ACRV1, AFF2, ALB, AQP10, ARMC7, CABYR, CASQ2, CD109, CEACAM19, CRIP2, DISP2, EML6, EPHB4, ERG, GPR146, GYPE, HSPB1, JAM2, JPH4, JUP, KLF7, KLRC4, MTA3, MTUS2, MUC16, MUC4, PDZK1IP1, PGBD1, PIK3AP1, PKDREJ, PTCH2, RASL11B, RP1L1, RPP25, SPNS2, STON2, SYNPO2, SYTL4, TGFBRAP1, TSPAN32, UAP1L1, WDR49, ZBTB38, ZNF232, ZNF620

Column: BLOODA_ADV-2024-014354-mmc2.pdf-49-CACNA2D1
Genes (46): ACSBG1, ALAD, APLF, APOC1, ARL4D, ARRDC2, BMF, EFNB2, EPB41, EPHA2, FAM110D, FAM13B, FMO5, FOXO4, FZD5, GALNT13, GPR174, GPT, HBZ, IKZF3, KCNMB4, LTK, NBPF4, NYNRIN, PITPNM2, PLK2, POU2F2, QPCT, QRICH2, RHBDL3, RTKN2, SH3RF2, SLC8A3, SMAD6, SYTL5, TAC4, TANC2, TMEM169, TP53, TPSD1, TPSG1, UCP3, UPK1A, VANGL1, WWC3, ZDHHC14

Column: BLOODA_ADV-2024-014354-mmc2.pdf-50-SUCNR1
Genes (46): ACR, AHDC1, AKR1C2, ALPK3, AMIGO2, ARHGAP31, BCL9L, C12orf42, CD200R1, CHAD, CHRNA2, COBLL1, DPF3, E2F2, FBN1, GATA3, GNG2, GPR137C, HSBP1L1, IGLON5, IGSF10, LBH, MBOAT1, MXD4, NAV1, NHSL2, NKX3-1, NPPA, PIK3C2B, POLN, PRICKLE4, RIMBP3, RNF144A, SELL, SELPLG, SFRP5, SLC26A7, SLC4A1, SLCO4C1, SOX15, SPIN4, TMEM74, TRIB2, VASH1, ZNF425, ZNF763

Column: BLOODA_ADV-2024-014354-mmc2.pdf-51-TBL1Y
Genes (46): ABCB1, AGPAT4, AKR1C3, ALDH1A1, ASIC4, BNIP3L, BTG2, C11orf21, CBX2, CDH5, CGNL1, CLU, CRISP2, DEPTOR, ERVFRD-1, FAXDC2, FHL2, GAB1, GJA5, GP5, HEPACAM2, HSPA2, KCNJ13, KIAA0513, MLC1, NBPF6, NKAIN2, PAQR8, PHOSPHO1, PLCD4, POU6F2, PPP1R13B, PTGDR2, RNF43, SEMA3C, SFXN3, SHANK3, SLC6A19, SRPX2, SYNGR1, TBCEL, TEX15, TMCC3, USHBP1, ZNF124, ZNF69

Column: BLOODA_ADV-2024-014354-mmc2.pdf-52-FSIP2
Genes (46): AHSP, AKR1C1, ALOX5, ARPP21, C16orf54, CA1, CARD6, CRISP3, DGKB, EPB42, EXOC3L1, FHOD3, GCSAML, GDF11, GPNMB, GYPA, GYPB, HAVCR2, HBD, HPS4, JADE1, KIFAP3, MME, MPL, NBPF1, NOXO1, OR2W3, OVGP1, PADI4, PDZD2, PGM5, PIWIL3, PLGLB2, PURG, RYR3, S100A10, S100A4, SERPINI1, SLC23A3, SLFN14, TECTA, THSD1, TP53INP1, TRIM58, VSTM1, XIRP2

Column: BLOODA_ADV-2024-014354-mmc2.pdf-53-HEY1
Genes (46): ALAS2, ANK1, APC, ARNT2, AVPR2, CHD5, CLNK, COL14A1, COL3A1, COL6A5, EDNRB, EGLN3, EPB41L4A, EPPK1, ERMAP, FBXO27, FCER1A, FN1, FREM1, FXYD3, GALNT14, GALNT5, GNG4, HMCN1, HPGD, ID3, IKZF2, KDR, KLF1, LYST, N4BP3, NDRG2, NOX3, NXPH3, PALM3, PLEKHA7, PLVAP, SOX4, SPOCK2, SPTB, TBR1, TSPAN6, TTLL10, WNT9B, ZNF778, ZSCAN16

Column: BLOODA_ADV-2024-014354-mmc2.pdf-54-NR5A1
Genes (33): ADAM28, ADRA2A, ANKRD6, BFSP1, CD36, CLCA1, CPA3, CYP26B1, CYP3A5, EDIL3, EPHA4, EVPL, GDF3, GPER1, HID1, IGFBP5, KRT72, KRT73, LCN6, LIPH, MUC20, NEB, OIT3, PHLDB2, PKLR, PLEKHA6, RANBP3L, RNASE1, SLA, SLC1A3, SLCO2B1, SRPX, TFDP2

Column: BLOODA_ADV-2024-014354-mmc2.pdf-55-Gene_symbol
Genes (43): ACY1, ADCYAP1, ADM2, ALPK3, ANKRD9, ASNS, BCAT2, C11orf96, CHAC1, CHCHD10, CHPF, CLEC11A, CPLX1, DDIT4, DHRS3, DIO2, DRAM1, DYNLT1, ETV4, FAHD2B, FAT4, GCSH, HBA2, HIVEP2, HLA-DQB1, HPRT1, JDP2, LIMCH1, MED12L, METRN, MPL, NMU, PIM1, PRG2, PSAT1, PTRH1, RHCE, RUMY4, SNX10, TMEM52, TUBE1, VLDLR, ZDHHC19

Column: BLOODA_ADV-2024-014354-mmc2.pdf-56-RYR3
Genes (46): ADAMTS4, ANTXR2, AVPR2, BMP2K, BTG2, CAB39L, CARD6, CNR1, COL3A1, DGKI, EGLN3, EPHA2, EPHA4, ERVFRD-1, FBN1, FMN1, FRY, GBP2, GCNT4, GCSAML, HAVCR2, HECW2, IRAK2, JADE1, KDR, KIF26B, NOMO2, NOX3, PDE4DIP, PDGFRA, PHLDA1, PIK3C2B, PLEKHM3, PURG, RFTN2, SGK1, SLC6A12, SPTBN5, STARD9, SUCNR1, SYNGAP1, TFDP2, TTBK2, ZBTB8A, ZNF425, ZNF778

Column: BLOODA_ADV-2024-014354-mmc2.pdf-57-GPER1
Genes (46): ANKRD6, APC, ARHGAP31, ARHGAP42, ARHGAP9, ARID5B, ARNT2, ATP8B4, BFSP1, BIRC3, CD40LG, CLCA2, CLNK, CSF2RA, CYP3A5, EDIL3, EDNRB, EIF3CL, FBXO27, FN1, GAB1, GALNT5, HEY1, HPS4, HS6ST3, IL18RAP, IL2RA, IL33R, LCN6, MAP1A, MUC20, OIT3, PADI4, PCDH17, POU2F2, RAB30, SELL, SLA, SLCO2B1, SLCO4A1, SOX4, SYTL4, TBCEL, TNFRSF9, TP53INP1, XIRP2

Column: BLOODA_ADV-2024-014354-mmc2.pdf-58-CYP26B1
Genes (14): CLCA1, CLEC7A, GDF11, GDF3, HID1, HPGD, IGFBP5, LIPH, NEB, RANBP3L, SLC1A3, SRPX, TSPAN6, VAMP7
